Source: Rummagene, which extracts columns of genes from supplementary tables. Genes are given as human symbols even where the study used another organism, and not in the table's order.

Genes (7): SLC26A6 SPP1 CXCR4 MMP2 MMP9 NPC1 UMOD
Column: 12894_2025_Article_1791.nxml-Table_2-Unnamed_0

Paper: PMC12023647
